Paper: PMC6337889
Source: Rummagene, which extracts columns of genes from supplementary tables. Genes are given as human symbols even where the study used another organism, and not in the table's order.

Column: s-26-00124.nxml--Atom
Caption: Table 2 **▸**  Refined atomic positions in ThF4 derived from the neutron refinementThe refined lattice parameters are a = 13.025 (9) Å, b = 11.005 (7) Å, c = 8.528 (5) Å, β = 126.27 (4)°. R wp = 22.4, R exp = 8.00, χ2 = 7.84. Background: linear interpolation between operator-selected points in the pattern with refinable heightsTh1Th2F1F2F3F4F5F6F7
Genes (5): ATP5PF, F2, F3, F5, F7
